Paper: PMC11976362
Gene lists read by software from the paper's tables and supplementary files (Rummagene). Names were converted to human gene symbols, whatever the organism studied; row order is not kept.

Column: 439_2024_2722_MOESM1_ESM.docx-8-Variants_with_bad_sequencing_parameters_1
Genes (6): ASH1L, GATAD2B, GRIN2A, MED13L, PTCHD1, SHANK2
